Paper: PMC4123742
Source: Rummagene, which extracts columns of genes from supplementary tables. Genes are given as human symbols even where the study used another organism, and not in the table's order.

Column: v1.xml-Table_4-Gene_name
Genes (19): BRCA1, FANCB, ATR, FANCI, FAN1, RMI2, FANCL, FANCE, DCLRE1A, FANCG, MRE11, FANCC, FANCD2, FANCA, BLM, FANCM, RAD51, HELQ, DCLRE1B
